Paper: PMC4279177
Gene lists read by software from the paper's tables and supplementary files (Rummagene). Names were converted to human gene symbols, whatever the organism studied; row order is not kept.

Column: ABI2014-181056.nxml--AC_number
Caption: measures had been used to evaluate different classification models as shown in Tables 3, **4**  Performances of 6 iterations of AC with selected featuresAC1AC2AC3AC4AC5AC6Average
Genes (6): ADCY1, ADCY2, ADCY3, ADCY4, ADCY5, ADCY6
